Paper: PMC7399637
Source: Rummagene, which extracts columns of genes from supplementary tables. Genes are given as human symbols even where the study used another organism, and not in the table's order.

Column: fnmol-13-00130.nxml--Target_gene
Caption: (nNOS/NOS1), inducible NOS (iNOS/NOS2) and endothelial NOS (eNOS/NOS3), COX-2 and GAPDH are listed in **Table 1**  Primers for quantitative Real-Time PCR analysisCB1CB2FAAHMAGLNOX2NOS1NOS2NOS3COX-2GAPDH
Genes (10): PTGS2 CYBB NOS3 CNR2 GAPDH MGLL FAAH NOS1 NOS2 CNR1
